Paper: PMC6331023
Source: Rummagene, which extracts columns of genes from supplementary tables. Genes are given as human symbols even where the study used another organism, and not in the table's order.

Column: oncotarget-09-37480-s003.xlsx-Tabelle1-Unnamed_2
Caption: Table 1, four cHL patients expressing high NKX2-2 levels with four negative controls (GSE39134, **Supplementary Table 2**)
Genes (160): SHMT2 ANO3 SRSF7 NIN MAP4 NEMP1 TSR1 ZCCHC10 MITF ATAD3B CREBZF SHOX2 PIGL DDX23 GRAMD1C GFM1 GMCL1 BPGM KRT8 SBNO1 FBXO45 DUSP18 BUB3 SLC15A2 BRAP NAA50 KRR1 MED13L TBL1XR1 FBXO43 GABBR1 LUC7L3 ZFR SLC39A8 ACADSB P2RX5 BEX4 GRAMD2A TMEM33 GM2A VIL1 RWDD2A MAPK7 OXLD1 KDM5A NRF1 SEC22A ETFDH ST8SIA1 CPNE8 RGS10 DUS1L COX11 CNOT4 REEP5 WIPF1 METTL18 DDIAS PAK3 ACSS1 HERC4 DYNLRB1 CD276 PELP1 L3MBTL3 RIMKLB TTC12 ATP9A SH2D3C EIF2S3 RAB3B SENP6 ZNF107 NTNG1 BRD7 FZD3 BOD1L1 GCNT1 CNPY2 WNK2 TSPAN18 EPS15L1 TM9SF3 AKAP7 ELOVL5 DPP6 STBD1 CD24 PWP1 PSMC2 TBC1D15 GAD1 PREPL ZNF813 AMOTL1 OR2B3 FGF1 PDXDC1 BOLA1 SEPHS1 MIB1 NSD3 MED1 TSPAN16 PRDM14 COX20 ZNF248 TGIF1 MYEF2 COX17 WWC1 MCPH1 SSBP1 CIITA DEPDC1 WDR93 HOMER2 PRPF40A LPAR1 RNF157 SURF1 TMEM39A RGR RECQL5 LSG1 CLEC4A DENR PRDM6 ZMAT5 EPPK1 TACC2 CLCN5 TRAPPC2 VWA3B SLC9A7 GPLD1 CDIN1 MARVELD3 DRD5 GCLM DNAJC12 PA2G4 MYOZ3 TMEM126A ASNS UNG ARHGEF6 TMEM267 SYNE1 NKX2-2 NFASC RSPRY1 YME1L1 VTI1A RFC5 MERTK TAF5 WDR76 ALDH6A1 SCAF11

Column: oncotarget-09-37480-s004.xlsx-Tabelle1-Unnamed_2
Caption: and one NLPHL patient expressing high levels of NKX2-2 with six negative controls (GSE7788, **Supplementary Table 3**)
Genes (147): POLDIP3 ANK1 DLL3 TMCC2 WIF1 ACRBP YME1L1 MEGF6 MDM2 NCOA7 ZNF568 RANBP17 KMT2A C16orf86 MGAT3 CEP89 PROSER3 BMP4 NCOR2 C6orf163 NAP1L4 ZFP36L1 UCHL5 PLD5 SELENOI SYNPO COA1 ARAP3 TBC1D1 BRK1 RFX2 MRPS15 UBXN10 LRP2 PGPEP1 NQO1 SP6 KIAA1328 MZF1 HSPA12A SH2B1 TRIM6 DNASE1 SEC23IP SPSB3 ARMCX4 TBL1X NT5DC2 PEX14 GTF2IRD2 TEPSIN CHTF18 ERCC6L2 NYAP1 WDR4 PRMT7 CYFIP1 TMEM132A DPEP3 MDFIC TBC1D12 ARMC12 FXYD3 PSEN2 ELMO3 CHRNA6 HEMK2 TCL1B FGFR4 IL18BP FAM78B TMEM79 GALT MFSD8 NPAS2 PRRC2B HBM CTIF SLC16A5 DOK5 KXD1 MED13 ADAMTSL1 PLXNA2 NEUROD2 MON2 TMEM98 STAMBPL1 ALDH1L1 WWC1 H3C3 STK35 FAM162A GRB10 IER5L CD40 PADI4 LYPD3 IZUMO4 AGTRAP KIF5C CHRND EXOC4 SMAD2 SLC11A2 RBMS3 PDE7B ANKRD53 RAB9B PAQR6 HDAC10 IGFL2 ABTB1 MED28 CDPF1 URM1 DOCK7 H3C11 TMEM234 AFG3L2 GUCA2A SPACA6 CTRC FBXO22 TNFRSF25 TBC1D24 PGLS PKP3 DFFA VMO1 TBC1D30 SELENOP NKX2-2 FAM110B FBXO4 ZNF836 NR5A2 TOP2A THNSL1 CLTA STRA6 HOXC10 TRIM61 THBS1 MAGI2 CDC25C PMS1

Column: oncotarget-09-37480-s002.xlsx-Tabelle1-Unnamed_2
Caption: R-based online tools. We compared NKX2-2 expressing DEV with four control cell lines (GSE40160, **Supplementary Table 1**)
Genes (181): RIN3 FNTA ZNF385C LY9 LMO2 ZNF667 CD19 FPR1 FRK ZNF304 CFAP251 CLIC6 SLC4A8 CNR1 LIG1 MYO1B RETREG2 MPP7 SPIC NFATC1 TCEAL4 CABYR VPS53 GPLD1 CCND2 SEMA3C SPATS2 ALDH1L2 ZBED2 CD79B CIMIP2A NKX2-2 TNFRSF11B STS ZNF93 KAT6B GARIN1B SYNE2 LZTFL1 P2RY10 CEBPD S1PR2 MYEOV DNAH8 LCK IL16 MYO7A FCRL3 MYO5B ZSCAN18 PRKACG HCAR3 SPATA6 ANO5 PXDN RABL3 FRAS1 TMEM232 ZNF443 ALDH2 PBX4 TNFRSF17 CACNA1B GDNF SNX29 CDC42SE1 PLEKHF2 SNTB1 MRTFA DDAH1 MMP20 TMEM131L VAV3 ABCD3 VSTM2A FCRL5 TTN PML ELAPOR1 OXTR LINS1 FBP2 FERMT2 FAM222B EFCAB12 IVNS1ABP LHFPL2 IRAK3 MEST RNF144B CHDH ZBTB20 CUX2 CLEC2D UBE2G2 TBC1D16 BRWD3 KRABD1 MYOCD NPC2 KCNMB1 CCDC184 COCH COTL1 STAP1 MS4A1 ACTN2 APOD CHD2 CYS1 FOXG1 P2RY8 HCK SLC6A16 CDHR1 EGR4 CPXM1 AMER1 GLIPR1 TMC8 CYRIB ADAM28 ERP27 ERICH5 RASGRF1 BACH2 AUTS2 C11orf96 FCRL1 DGKB POU2F2 ELF1 ADAM12 ATP6V0D2 VSIG1 IL17RB RAB31 TSHZ3 SLC11A1 HIRIP3 P2RY14 RGS7 CNN3 NIBAN3 DACT1 IL40 SIRAL2 TLL2 INPP5J SYK MUC16 ARMH3 TLR10 PPP1R3C LIN28B GDA MNS1 MYH15 FARP2 NSMAF TBL1X ANXA3 CLN5 ING2 ICOSLG XRCC4 ICA1 INPP5D PTPRO PHACTR1 OPLAH ITCH ZNF709 C21orf91 LDHC GABPB2 DIAPH2 ZNF592 MTUS2 ZNF844 TUSC1
